Gene lists read by software from the paper's tables and supplementary files (Rummagene). Names were converted to human gene symbols, whatever the organism studied; row order is not kept.

Genes (5): BGLAP, GAPDH, GLI1, PTCH1, RUNX2
Column: v1.xml-Table_2-Primers

Paper: PMC13606673
